Paper: PMC7029347
Gene lists read by software from the paper's tables and supplementary files (Rummagene). Names were converted to human gene symbols, whatever the organism studied; row order is not kept.

Column: WJG-26-598.nxml--Gene
Caption: method (Invitrogen, 5596026), and cDNA was synthesized as per the manufacture’s protocol (Thermo scientific, K**1**)  List of primers used for carrying out real-time PCR on different genesRPS13HDAC1HDAC2HDAC3HDAC4HDAC5HDAC6HDAC7HDAC8HDAC9HDAC10HDAC11p27-CDKN1Bp21-CDKN1Ap16-CDKN2A
Genes (12): HDAC8, HDAC6, HDAC7, HDAC2, HDAC5, HDAC11, HDAC9, HDAC4, HDAC10, HDAC1, RPS13, HDAC3
